Paper: PMC9792547
Source: Rummagene, which extracts columns of genes from supplementary tables. Genes are given as human symbols even where the study used another organism, and not in the table's order.

Column: mmc1.xls-Sequences_by_Ord_wShippingRack-Unnamed_4
Caption: Use OnTargetplus and siGENOME pool siRNAs per gene target (see **Data S1**)  Data S1. OnTargetplus gene list, related to step 1 in “before you begin”
Genes (167): RHOG, ARHGEF3, VAV1, PLEKHG6, PREX1, DOCK10, RHOF, ARAP1, ARHGAP4, AKAP13, PLEKHG2, PLEKHG4, ARHGAP33, PLEKHG1, ARHGEF12, ARHGEF6, ARHGAP18, FARP2, RHOA, DOCK3, TIAM2, OBSCN, ARHGEF1, RHOC, ARHGEF9, SH3BP1, FGD6, RHOBTB2, ARHGAP29, VAV3, RACGAP1, ARHGAP30, ARHGAP36, ARHGEF35, PLEKHG4B, RHOJ, ARHGAP44, SRGAP2, FGD1, RND3, ARHGAP28, FAM13A, PIK3R1, ARHGAP32, ITSN1, ARAP2, ARHGEF25, DOCK1, ARHGAP11A, RHOD, FGD4, DOCK2, INPP5B, ARHGAP19, ARHGEF18, STARD8, DEPDC1, ARHGEF7, MCF2, ARHGAP39, ARAP3, DOCK7, RHOH, RASGRF2, ARHGAP15, ARHGAP23, ARHGEF17, ARHGAP24, ARFGEF3, MYO9A, ARHGAP42, FGD5, SRGAP3, GMIP, TAGAP, ARHGAP12, ECT2L, DOCK9, ARHGEF5, TRIO, ARHGEF16, ARHGEF40, SYDE2, ARHGEF37, RHOQ, ARHGAP17, ARHGEF10L, ARHGAP40, RAC1, VAV2, SYDE1, SOS2, SPATA13, RALBP1, PREX2, NGEF, OCRL, BCR, ARHGEF11, ARHGEF38, CDC42, ARHGEF19, NET1, MYO9B, RHOB, ARHGAP9, DEPDC1B, SRGAP1, DOCK6, ECT2, DOCK4, ARHGAP27, ARHGEF39, ARHGAP35, ARHGEF28, CHN1, FGD2, ARHGEF15, TIAM1, FAM13B, DOCK8, PLEKHG7, RAC3, CHN2, ARHGAP45, ARHGAP25, FARP1, OPHN1, ARHGAP20, PLEKHG5, DOCK5, RAC2, ALS2, ARHGAP10, ARHGAP22, ARHGEF2, MCF2L, DOCK11, ARHGAP1, RHOBTB1, RND1, DNMBP, RHOV, FGD3, RHOU, ARHGAP5, ARHGAP31, ARHGEF4, RND2, ARHGAP6, PLEKHG3, ARHGAP26, ARHGAP21, ABR, MCF2L2, DEF6, ITSN2, SWAP70, SOS1, ARHGAP8, RASGRF1, PIK3R2, STARD13, ARHGEF10, IGDCC4, ARHGAP11B, ARHGEF26

Column: mmc2.xls-Sequences_by_Ord_wShippingRack-Unnamed_5
Caption: Use OnTargetplus and siGENOME pool siRNAs per gene target (see Data S1 and **S2**)  Data S2. siGENOME gene list, related to step 1 in “before you begin”
Genes (125): ARHGEF3, MYO9A, ARHGAP22, ARHGAP33, OBSCN, DOCK3, ARHGAP35, ABR, MCF2L2, TRIO, SOS1, ARHGAP10, BCR, PIK3R1, DOCK10, ARHGAP11A, ARHGAP26, IGDCC4, ARHGEF12, ARHGAP12, PLEKHG2, ARHGAP29, STARD8, DOCK6, DOCK5, CHN2, INPP5B, ARHGAP4, OCRL, ARHGEF1, ARHGEF26, ARHGAP31, DOCK9, ARHGEF5, DEPDC1, MYO9B, ARHGAP24, DOCK4, ECT2, ARHGAP9, OPHN1, TIAM2, GMIP, ARHGEF6, ARHGAP15, ARFGEF3, VAV1, SPATA13, RALBP1, ARHGEF16, ARHGEF15, DOCK11, FARP1, STARD13, FGD2, ARHGAP28, PLEKHG3, ARHGEF10, ARHGAP6, FGD3, ARHGEF2, MCF2L, DOCK1, FGD6, DOCK7, DOCK2, FGD5, ARAP3, ITSN2, ARHGAP45, DEPDC1B, ALS2, ARHGEF28, ARHGEF19, ARHGAP18, SRGAP1, ARHGAP23, PLEKHG1, ARHGAP25, ARHGAP8, MCF2, ARHGAP32, SOS2, RACGAP1, ARHGAP19, ARHGAP20, ARHGAP21, ARHGAP5, TIAM1, PTEN, CHN1, DEF6, FARP2, PLEKHG4, FGD1, SRGAP2, SH3BP1, DNMBP, ITSN1, VAV2, AKAP13, FAM13A, PIK3R2, ARHGEF11, NGEF, PREX2, ARHGEF25, FGD4, ARAP1, ARHGEF7, ARHGAP17, VAV3, TAGAP, ARHGEF17, NET1, SWAP70, ARHGAP1, PREX1, ARHGEF18, ARAP2, RASGRF2, ARHGEF9, RASGRF1, ARHGEF4, DOCK8
